Source: Rummagene, which extracts columns of genes from supplementary tables. Genes are given as human symbols even where the study used another organism, and not in the table's order.

Genes (355): SLC27A3, INPP5A, GABRG1, IL1B, AKR1C2, CNGA3, GLRA2, ALDH6A1, ECHDC3, ST6GAL1, GLYATL2, ALDH3A1, AGK, TNF, SLC26A6, CHIA, ABCG2, ADIPOQ, CYP21A2, KDM1B, TAT, HACL2, TBXAS1, SLC41A3, SLC20A2, MAOA, GDPD5, WWOX, AACS, STARD10, SCN4B, CLIC5, PDE3B, PDHX, SEPHS1, LIPH, SLC10A4, UGDH, TKTL1, UPB1, HS3ST4, SLC22A11, KCNB1, FMO5, CYP2R1, ARNT2, CYB5R3, ACSL5, ADCY7, PTS, ABCF3, BCO2, GSTK1, NT5C2, SGPP1, MGAT5, PC, PLCD3, ABCF2, ACSM5, PPA1, UPP2, SLC7A2, ACY3, AKR1C1, SLC25A30, NDUFB8, ME1, CHST3, MAT2A, LPCAT2, BHMT2, HIF1AN, NDUFA7, COX15, GLB1L2, ABCC6, PLCE1, SLC13A4, PLCL2, HK3, PLCG2, COX6A2, ITPKA, SLC43A1, PLCXD3, SC5D, GRID1, POR, TFAM, SULT1A1, LPCAT3, ST8SIA6, GSTO2, ELOVL7, TK1, DIO3, GSTM2, NME2, AUH, PCCA, COXFA4, PPARG, CLIC6, HS3ST2, AGXT, GMPR2, SLC28A3, GUSB, NUDT4, ABCB1, KCNJ10, STARD4, LYZ, PHF2, ANGPTL4, CYP3A4, PRODH, ACBD5, SCD, ADO, NXNL2, CATSPERB, SLC44A3, SLC22A14, KCNMA1, PNMT, VDAC2, CYP2A7, COX19, IP6K2, SLC17A7, SLC2A4, GALNT16, ATP2C2, AKR1C3, PKD1, SNCA, ACADVL, SLC32A1, PSPH, ST6GALNAC2, NPR3, SLC6A8, KCNV1, B4GALNT1, GLYCTK, EGLN1, RYR1, INPP5F, ATP8B4, ALAD, KCTD12, SGMS1, P2RX2, CCDC102B, SLC10A6, ADK, ATP2A3, SLC22A2, FDFT1, MPC1, CHRNA9, GNPTAB, PIK3CG, ALG9, SUCLG2, PFKFB2, ATP4B, ABO, BCAT1, ADCY2, SLC35B1, SLC35B4, SLC35F3, HGD, CHRNA1, HYAL3, LCT, CHST15, AGMO, GLUD2, MOCOS, PPARA, GSS, GPX2, AOAH, AK4, AGPAT1, IPMK, ACADL, SCN9A, BLVRA, GPX3, SLC4A2, HYAL1, NUDT19, SLC1A7, GADL1, EXTL1, CHST11, TECR, SREBF2, UQCRB, UST, CA3, FADS1, CACNG5, NRF1, DTYMK, AQP9, DHTKD1, ATP6V1G2, INPP5D, HSDL2, ITPK1, KCTD7, ALDH1A2, CYP2A6, NOS2, NAT9, ENOSF1, MSRB3, A4GALT, PHYHD1, KCNK12, HAS3, ANKH, SLC6A20, OASL, SLC39A12, B3GNT7, PRDX3, ACSM3, CHPF2, CYP4F12, ASIC2, SCN5A, SLC38A7, DHRS9, TRPM8, PIGL, ARNT, CYP2A13, PRDX4, DDAH2, SCN8A, BHMT, KCNH6, GRIA4, DGKE, CYBB, PMP2, SLC30A1, KCNN3, GABRA4, CACNA1G, GALNTL5, CYP39A1, P2RX5, KCNC2, ALDH2, OAS2, GLUD1, KCNJ12, ST6GALNAC1, CP, GYS1, THNSL1, SLC22A6, AKR1E2, HAS2, GRIN2D, SLC22A7, TPI1, PLD4, ALG6, CYP3A5, AK7, GNPDA1, PLA2G12A, ST8SIA1, PLOD3, COXFA4L2, KCTD4, ABCA12, PLA2G2A, KCND2, ASNS, CA2, EHHADH, SIRT1, PLCG1, ABCB8, XYLT1, AOC2, NUDT16, HSD17B8, ALG1, IDNK, TET1, SOD3, POFUT4, NUDT13, CNGA4, CYP27B1, GALNT8, GLT8D1, CNDP1, SDR42E1, MSRB2, KCNA5, ADCY6, CLCC1, SDHD, SULT1A2, APOE, MGAT5B, KCNK17, VAT1L, SLC5A6, OXSM, RAB18, IDI1, AK1, LDHD, GMPR, SGPP2, B3GALT4, ASPNAT, KCNK13, AQP7, ACOT4, MGAT3, KCNJ13, IMPDH1, KCNK9, ASL, PGP, SLC22A8, KCNQ4, ALDH1A3, SCNN1G, SLC51B, SIRT7, NAALAD2, DAO, OAT, CAT, GRIK4, PSAT1, GFOD1, SLC1A6, NT5C1A, HS3ST3B1
Column: 40478_2025_1961_MOESM3_ESM.xlsx-Differential_Met_Transcripts-gene

Paper: PMC11909955
